Paper: PMC6388481
Source: Rummagene, which extracts columns of genes from supplementary tables. Genes are given as human symbols even where the study used another organism, and not in the table's order.

Column: 13041_2019_Article_434.nxml--Gene
Caption: than 80%. The sequences of the primers used for qPCR are presented in Table **1**  Primers used for qPCRD1RD2RmGluR5NR2ANR2BDeltaFosBGAPDH
Genes (5): GRIN2A DRD1 GAPDH DRD2 GRIN2B
